Gene lists read by software from the paper's tables and supplementary files (Rummagene). Names were converted to human gene symbols, whatever the organism studied; row order is not kept.

Genes (549): DRD4, STK11, TBXAS1, STK24, PIK3C2G, ABCB1, ERBB2, STK39, IRAK1, PRKAA1, EGFR, MAP3K1, CSNK1G2, GPER1, MAPK4, MAP4K3, HRH2, KIF11, MST1R, C1QB, SERPINA6, RIOK3, PKN2, RPS6KA2, STK26, TIE1, GABRE, MAPK6, DSTYK, DRD3, TUBD1, EPHA5, ROCK2, TACR1, IRAK3, MAP4K2, TLK1, MARK4, GABRB1, ABCC4, GABRD, ULK2, CDK16, MAPK3, CAMK1, SIGMAR1, ESR2, TEK, ERBB3, CSNK1D, PTK6, RAF1, ESRRB, UGT1A4, ITGB3, CAMK1G, PAK5, FPGT-TNNI3K, CDKL3, PLK2, PLIN1, EPHA3, ATOX1, FES, FCGR3A, HTR6, STK10, ABL1, RIPK4, SH2B3, RPS6KA1, CYP1B1, DDR1, MAP4, DCLK1, STK38L, ARAF, PIK3C2B, NTRK3, RPS6KB1, GART, STK4, JUN, EPHB2, CASK, CSNK1A1L, IL2RB, ROCK1, ABCG2, HTR5A, CDK9, BRAF, MAP3K12, MPG, SRC, STK17A, DDR2, LOC102724428, EIF2AK4, PARP4, FCGR2A, CAMKK2, CD80, PAK6, JAK2, CYP19A1, TUBB1, CSNK1E, EPHB1, FGR, BUB1B-PAK6, PHKG2, NLK, PRP4K, MAP2K5, ADORA2A, FGFR2, ABL2, C1S, NOLC1, ADORA1, RPS6KA3, TTK, SIK2, TXK, GABRA1, CYP2C9, CYP11B2, BMP2K, CTLA4, PRKD3, MET, ANKK1, SRMS, TGFBR1, ZAP70, FYN, MAPK13, PRKCE, CLK1, COQ8B, STK33, CDK17, TF, CYP2C19, CDK4, MINK1, NCOA3, MAP3K11, CDC42BPG, SRD5A2, MAP3K20, HSP90AA1, HTR1A, PIM3, MAP2K3, PDGFRB, CHRM5, ADRA2C, IGF1R, CLK4, FCGR1A, MELK, BTK, ADRB3, ULK3, MMP1, NR1I2, SLC46A1, CDK18, A2M, LTK, FGFR3, BLK, PIM2, STK36, KCNH2, NIM1K, PGF, RPS6KA5, MARK1, CYP2B6, MAPK1, SRPK1, MAPK12, HIPK4, PIP4K2C, FRK, FER, DYRK2, C1R, SLC47A2, TUBB, LDLR, GABRG1, CCKAR, CES2, GABRG3, AURKA, TNKS2, CDC42BPB, MYO3B, CDK11B, CAMK2D, ITK, PTK2, LIMK2, GABRA4, TAOK3, MAPK14, TNK1, BECN1, DHFR, EPHA8, TESK1, AAK1, OXSR1, DCLK3, LATS1, MAST1, KDR, SIK1, PAK3, FCGR2B, SULT1A1, EBP, DYRK3, AKR1C3, PGR, PRKD1, SLCO2B1, MYLK, SLC6A3, NTRK2, FGFR1, AKR1C1, BCL2, TLK2, PARP2, INSRR, EBPL, GHRHR, SBK3, MAP3K15, HTR2C, FLT1, NEK5, CAMK4, CACNA1C, PIM1, DLK1, MAP2K7, GABRG2, EPHA7, FCGR3B, PDGFRA, FOLR2, FGFR4, PIP4K2B, SNRK, SRPK3, KIT, TNIK, SLC22A1, MAPK11, CLK2, COQ8A, AKR1D1, CAMK2G, MYO3A, IL2RA, ABCC2, GABRB3, TOP1, SLC6A4, YES1, MAP2K1, ROS1, TUBG1, GABRB2, DAPK1, PRPF4, AKR1C2, MAP3K3, C8orf44-SGK3, SLCO1B1, TGFBR2, LYN, CIT, DYRK1A, NEK2, RIOK1, FGF1, TYMS, CDK2, BMPR2, AR, NR5A1, AURKB, MAPT, MAP2, SLK, RIPK2, CHEK1, CDK15, MAP3K2, TACR2, MAPK7, CSK, HTR7, CSNK1A1, CDK5, ADRA2B, PARP16, RIOK2, FPGS, MAP3K19, PARP1, ESRRA, RPS6KA4, SYK, CDK11A, GABRA5, PDCD1, CSF1R, CD274, ETV6, STK25, OPRK1, WEE1, TSSK1B, CSNK2A1, JAK1, NCOA2, ACVR1, SLC47A1, EPHX2, CSNK2A2, CAMK1D, EPHA1, TUBA1A, RIPK1, SLC22A3, PRKCB, GABRQ, CCND1, MKNK2, PARP6, GRK4, MYLK3, BMPR1B, HTR2B, PAK4, LIMK1, PHKG1, FOLR1, CHUK, TUBB3, MAP3K10, DAPK2, HNF4A, LCK, PARP3, BRSK1, BRSK2, EIF2AK2, TBK1, VEGFA, MAP2K6, CHRM3, ERN1, NR3C2, P2RY14, ACVR1B, GAK, TOP1MT, SLC19A1, CDK6, MYLK2, ESR1, MERTK, TOP2B, AURKC, PIP5K1C, PRKD2, NTRK1, IKBKB, PRKCZ, MAP3K13, IKBKE, TAOK1, TUBE1, CHRM4, GABRA6, EPHA2, STK38, HIPK3, PARP10, ACHE, MAP4K1, FLT3, C1QA, LHCGR, SBK1, PRKAA2, IL2RG, ADORA3, ADRB1, DAPK3, PLK4, RET, GABRP, ALK, ABCB11, CDK3, PRKCA, MAP3K4, TNKS, MAPK10, LATS2, BMX, HTR2A, CISD1, ADRA1D, ADRA2A, CDK8, STK35, PTGS1, CSNK1G3, MATK, PIP5K1A, CYSLTR1, EPHA4, SRD5A1, HIPK1, MAP4K4, CMPK1, MMP2, EPHA6, JAK3, TAOK2, MAP3K7, INSR, GNRHR, PRKCD, SRPK2, PRKCQ, MAP2K4, DMPK, SLC22A2, CHD1, CHEK2, CDK14, IRAK4, MAP2K2, PDPK1, HSD17B2, DRD1, PKN1, AHR, MAP4K5, RRM1, STK17B, NEK7, TNNI3K, SGK3, MAPK9, GABRA2, ACVR2B, GABRA3, PLIN5, MAPK8, TPTEP2-CSNK1E, MARK2, MT-ATP6, GRK1, SLC6A2, HCK, AOX1, STK3, INPPL1, CDK19, AADAC, CAMKK1, AKT2, OPRM1, AXL, DCLK2, ERBB4, CAMK2A, C1QC, FLT4, DRD2, MKNK1, MAP1A, DYRK1B, TYK2, FCGR2C, VEGFB, NOD2, HMGB1, CDKL2, GRK7, STK16, MTOR, CHRM1, GSK3B, PTK2B, TNK2, PI4KB, NR3C1, HSD11B2, CYP11A1, CYP11B1, PRKX, LRRK2, SLCO1B3, OPRD1, ULK1, NR1H4, MAP3K9, PRLR, HIPK2, NEK9, DHCR7, MYLK4, ATIC, CSNK1G1, NUAK2, MUSK, NUAK1, CILK1, MAPK15, ESRRG, EPHB4, RPS6KA6, HUNK, CHRM2, PRKCG, EPHB6, SHBG, TOP2A, CYP3A4, CHRNA4, MARK3, TYRO3, CDK7, PRKCI, CAMK2B
Column: supplementary_data_2_bbad032.xlsx-List_of_drug_targets-Gene_symbol
Caption: Click here for additional data file

Genes (720): TOP1, ATR, AKT2, ERCC2, ATF1, LRIG3, ITK, CDH17, ARHGAP5, FANCC, PSIP1, HOXA13, ERBB2, FUBP1, IGF2BP2, PHF6, MUC1, NIN, EWSR1, HMGA1, NACA, CDX2, BTG1, SDHAF2, VAV1, NSD2, MITF, CTNND1, SDHD, GPHN, KNSTRN, SFRP4, HOXA9, AKAP9, FLT3, TMPRSS2, IGL, IL6ST, PPM1D, ECT2L, PMS1, ASPSCR1, MAFB, CCNE1, SMAD2, SUZ12, WNK2, CIITA, TFEB, MLH1, PRDM1, NUTM2A, ACVR2A, COX6C, PTEN, ERBB3, STAT5B, NCOA1, GOLGA5, CREB1, HMGA2, CACNA1D, LEPROTL1, RAP1GDS1, AFF4, SSX2, FBLN2, MYO5A, ATRX, PREX2, TPM4, BCR, CDH10, QKI, TP63, IGK, FOXO3, BCORL1, KLF6, LZTR1, HSP90AA1, FEN1, SMARCB1, HNRNPA2B1, GPC5, CARS1, LMO2, TCL1A, MDM4, PTPN6, IGH, TRB, STK11, SETD1B, NSD3, ESR1, KTN1, PDGFRB, CEP89, NR4A3, WAS, RBM10, NKX2-1, RET, BRD3, TRIM33, SF3B1, KCNJ5, THRAP3, ERCC3, DDX5, NCOA2, LATS2, TNFRSF14, MAML2, ZNF429, BCOR, HRAS, DDR2, TCF12, BRIP1, SMARCD1, SH2B3, CBFB, DDX3X, SOCS1, ROS1, ERCC4, WIF1, NPM1, NUTM2B, ARHGEF10L, CD79A, TRAF7, PCBP1, EBF1, SDHA, CNBD1, CCR7, KAT7, BRCA2, EED, FUS, CLTC, IDH1, KLF4, ARID1A, FANCF, ACKR3, U2AF1, POLG, MSH2, SMO, SGK1, FAT4, EPAS1, SPECC1, TERT, SIRPA, XPC, RAD21, MUC4, MLF1, TRRAP, TNC, HERPUD1, MN1, MYH9, NUP98, MSI2, PRKAR1A, TFRC, BCL9L, DAXX, CRNKL1, TP53, PHOX2B, ATIC, EIF3E, RNF43, FOXO1, PABPC1, FHIT, ITGAV, CLIP1, SS18, KDR, FAS, N4BP2, NF2, SOX9, JAK3, CNOT3, PRCC, NCOA4, SPOP, CALR, FANCG, ELF4, ERC1, RAD51B, KDM6A, SFPQ, CDK6, KLK2, NAB2, NTRK1, CDKN1A, YWHAE, KNL1, EIF4A2, DCAF12L2, NUMA1, ZNF331, KRAS, MLLT1, CD28, OMD, CEP43, RFWD3, NCOR1, GOPC, NUP214, PTPRC, POLE, TRIM24, NUTM2D, MAP2K2, DDIT3, CDK12, DGCR8, MALT1, DNMT3A, CCR4, ASXL1, SND1, PRKACA, PWWP2A, EXT2, ALDH2, KAT6B, SS18L1, TET1, FAM131B, SDHB, SRGAP3, BCL7A, ZRSR2, TRIP11, NRAS, MYOD1, EPHA7, FGFR3, CSF1R, ATP1A1, RAC1, FNBP1, MYH11, MTOR, EGFR, PPARG, MAPK1, NCKIPSD, SYK, NSD1, BAZ1A, POLD1, TRD, PAX3, ELL, CBFA2T3, DICER1, TCF7L2, RAD17, ABL1, RAF1, TEC, GNAQ, ID3, IL7R, PIERCE2, SBDS, CREB3L2, CDKN1B, PAX5, CHEK2, MLLT10, RABEP1, ZMYM3, TCEA1, NOTCH1, ARHGEF10, BARD1, ABI1, KIF5B, EIF1AX, BCL10, STAG2, DCC, GATA3, PTPRK, GATA2, PTPRB, PATZ1, P2RY8, HIF1A, PML, CDK4, MYCL, AFF1, AKT1, IKBKB, IRS4, KEAP1, RSPO2, BMPR1A, CTNNA2, TRIM27, CAMTA1, NF1, MLLT3, CYLD, DCTN1, IL21R, FANCE, H3-3A, PTPN13, ZNRF3, FIP1L1, FLI1, DNAJB1, BRD4, SETBP1, MET, PALB2, DNM2, DNMT1, CDKN2A, TGFBR2, TCF3, CREB3L1, FH, PDGFRA, GNA11, BCL2L12, PMS2, FLT4, CDH1, ACSL3, PTPRD, STAT6, PAX8, POLQ, BCL2, PBRM1, LHFPL6, ETV4, MAP2K1, STRN, PIM1, NTHL1, RALGDS, TET2, CCND1, CREBBP, CYP2C8, MRTFA, CYSLTR2, HSP90AB1, SMAD3, HOXC11, PBX1, FAM47C, CSMD3, NT5C2, NBEA, ACVR1B, BCL6, MECOM, LATS1, SDHC, PIK3CA, CCDC6, TSHR, SETD2, KMT2C, FOXO4, LSM14A, MLLT6, FBXW7, BCL11B, CXCR4, CTNND2, SET, FAT1, LASP1, EML4, FOXL2, ETNK1, SRSF3, ZFHX3, EZH2, MUC16, HOXD11, CDC73, DDX6, KDSR, IRF4, PTCH1, KDM5A, TNFRSF17, H3-3B, BTK, PER1, DROSHA, SLC45A3, CHD2, COL1A1, AMER1, FOXP1, SMARCA4, ANK1, CNTNAP2, TFPT, BRAF, ETV5, STAG1, CARD11, MB21D2, CASP9, GAS7, SALL4, CTNNB1, MSN, SMARCE1, NTRK3, MEN1, TPR, CLTCL1, SLC34A2, MYCN, FANCA, ZNF384, CANT1, CRTC1, COL3A1, AKT3, PLCG1, AXIN1, TAL1, CHD4, NFKB2, SETDB1, FSTL3, KDM5C, CSF3R, RPL5, ARID1B, NUTM1, SMC1A, MAP3K13, HNF1A, FGFR2, CD274, APC, UBR5, TLX1, LMNA, PRDM2, CNTRL, H4C9, PRKCB, B2M, REL, VHL, CBLC, ISX, NBN, ALK, PRDM16, ETV1, ZCCHC8, ASXL2, MGMT, USP6, PTPRT, NRG1, S100A7, SIX1, ABL2, RUNX1, RGS7, TLX3, CEBPA, XPO1, NCOR2, FCRL4, CTCF, CDKN2C, HLF, FAT3, PPP6C, CCNB1IP1, STIL, AFF3, USP8, MYB, ATM, TBX3, PICALM, DDX10, CRLF2, ZNF521, RSPO3, KIAA1549, STAT3, FLCN, SOX2, PAX7, CLP1, LCK, CUX1, CASP3, MUTYH, RBM15, PTK6, TFE3, ERG, BCLAF1, BCL11A, ROBO2, MAP3K1, ERBB4, CUL3, RMI2, GNAS, GMPS, IDH2, LCP1, HEY1, BIRC3, ARAF, AFDN, AR, CD209, TAF15, ZEB1, RARA, SIX2, MACC1, ARNT, SKI, TBL1XR1, GPC3, NFE2L2, PCM1, POU5F1, MDM2, MSH6, CNBP, FANCD2, PDE4DIP, MAF, PDCD1LG2, USP44, SRSF2, FLNA, CDH11, WWTR1, ERCC5, COL2A1, RB1, FOXR1, FBXO11, FKBP9, PIK3CB, KIT, XPA, FOXA1, SPEN, CHST11, PPP2R1A, AXIN2, CASP8, NFATC2, CD79B, SOX21, PTPN11, FGFR4, BCL9, IKZF1, WT1, EPHA3, FES, ACVR1, PRRX1, ETV6, FAM135B, SDC4, PAFAH1B2, IL2, LARP4B, A1CF, MLLT11, EXT1, ACSL6, TFG, LIFR, WRN, CD74, CCNC, POU2AF1, ARID2, CHIC2, FGFR1, TPM3, SHTN1, MAP2K4, WDCP, TNFAIP3, MED12, SSX1, BCL3, EZR, MYD88, ARHGEF12, SSX4, LMO1, RPL22, ZNF479, HOXD13, NDRG1, CCND2, SMAD4, HLA-A, TSC1, KMT2D, CPEB3, PRF1, MTCP1, BAX, BIRC6, BLM, ZMYM2, ARHGAP26, BAP1, ZBTB16, SUFU, PLAG1, ATP2B3, RECQL4, KAT6A, RPN1, HOXA11, TSC2, CRTC3, RANBP2, H3C2, JAK1, GRIN2A, APOBEC3B, KMT2A, TRA, PPFIBP1, LYL1, ELF3, NFIB, VTI1A, TMEM127, RUNX1T1, LRP1B, JAK2, NONO, EPS15, PDGFB, SH3GL1, CCND3, MNX1, BUB1B, POT1, TAL2, PIK3R1, SNX29, RPL10, NOTCH2, RHOH, ELN, MPL, DDB2, BRCA1, JAZF1, LPP, HOOK3, NFKBIE, DEK, HOXC13, CIC, ELK4, CBLB, HIP1, LEF1, MAX, RHOA, BMP5, PRPF40B, SRC, CBL, RNF213, TENT5C, GRM3, GLI1, EP300, CHCHD7, FEV, RGPD3, FCGR2B, OLIG2, JUN, MYC, GATA1
Column: supplementary_data_1_bbad032.xlsx-List_of_cancer_driver_genes-Gene_Symbol
Caption: Click here for additional data file

Paper: PMC10025435
